Paper: PMC4867544
Gene lists read by software from the paper's tables and supplementary files (Rummagene). Names were converted to human gene symbols, whatever the organism studied; row order is not kept.

Column: v1.xml-Table_V-Locus
Genes (7): FAM227A, DERL3, TAFA5, BRD1, PARVB, SLC35E4, GRAMD4
